Paper: PMC8417304
Gene lists read by software from the paper's tables and supplementary files (Rummagene). Names were converted to human gene symbols, whatever the organism studied; row order is not kept.

Column: mmc1.xlsx-Sheet1-Table_S1_Primer_sequences_of_RT-qPCR
Genes (25): DDX6, ASAP1, EPS15, OPA1, GAPDH, ACSL4, BMP4, CHMP2B, PAWR, PERP, NR3C1, DDX3X, PLAGL1, PPP4R3B, BCL11B, HACD2, GDF15, STK17B, SDCBP, RARG, GPX4, PITX2, PICALM, TP63, HIPK3
